Paper: PMC6606597
Gene lists read by software from the paper's tables and supplementary files (Rummagene). Names were converted to human gene symbols, whatever the organism studied; row order is not kept.

Column: 41467_2019_10970_MOESM11_ESM.xlsx-Sheet1-Unnamed_2
Caption: highlighted proteins involved in transcription control or chromatin structure/modification as one category (Supplementary Data **8**)  Supplementary Dataset 8
Genes (16): SMARCC2 STAT2 ZBP1 STAT3 CHD8 FUBP1 H1-0 CEBPB HMGA2 EP400 JMJD1C STAT1 H1-1 H1-5 H1-4 LUZP1

Column: 41467_2019_10970_MOESM11_ESM.xlsx-Sheet1-Unnamed_5
Caption: highlighted proteins involved in transcription control or chromatin structure/modification as one category (Supplementary Data **8**)  Supplementary Dataset 8
Genes (30): CMAS ACAT1 PDE2A ITPA OAT GALNT7 TOMM70 CS ACOT7 DAD1 LYPLA2 MCCC2 ISYNA1 GLUD1 DLAT ATP6V1G1 CKB GCAT CYP51A1 TK1 CYB5R3 PTGES3 SLC25A10 AGPS IDH3A PDHA1 INPP5D DLST NDUFA8 PDHX
